Paper: PMC9913267
Gene lists read by software from the paper's tables and supplementary files (Rummagene). Names were converted to human gene symbols, whatever the organism studied; row order is not kept.

Column: cancers-15-00946.nxml--Name
Caption: in contrast to Seifert et al. shows reduced expression of CYP2C8 in GBM tumors (**Table 9**)  Significance of cytochromes P450 and GPR75 receptors in ARA metabolism and tumorigenic processes in GBMSourceCYP1A2CYP1B1CYP2C8CYP2C9CYP2C19CYP2J2CYP2U1CYP3A4CYP4A11CYP4F2CYP4F3CYP4X1GPR75
Genes (14): PTGES2 ABCC4 TBXAS1 PTGR1 PTGR2 PTGES3 AKR1C2 PTGES AKR1C1 AKR1C3 PTGDS PTGS2 AKR1B1 PTGIS
